Paper: PMC7302877
Source: Rummagene, which extracts columns of genes from supplementary tables. Genes are given as human symbols even where the study used another organism, and not in the table's order.

Column: elife-57679-supp2.docx-0-Gene
Caption: GSE63984 (Maxfield et al., 2015). Genes included within this gene set are listed in **Supplementary file 2**  Genes included in the EPITHELIAL_MESENCHYMAL_TRANSITION gene set with corresponding enrichment values for WHIM12 cells depleted of ZNF165
Genes (195): PRRX1, SPP1, COL6A2, FN1, WIPF1, COL4A1, MYL9, CAP2, EFEMP2, SGCG, LOXL2, OXTR, LAMC1, TNFAIP3, HTRA1, CALU, PTHLH, TAGLN, ITGB1, PDLIM4, COL1A2, ELN, PCOLCE2, BASP1, PTX3, PFN2, SNAI2, SFRP4, COL5A3, CD59, LAMC2, CD44, THBS2, TPM4, ITGA2, ITGB5, GPX7, IL32, TNFRSF11B, LGALS1, CXCL6, LAMA1, SCG2, SERPINE1, SNTB1, CCN2, APLP1, CTHRC1, TPM2, ACTA2, SLIT3, COL12A1, COL8A2, FAS, FUCA1, FBLN1, ITGAV, COL7A1, COPA, FLNA, ITGB3, LRP1, COL4A2, CXCL12, TIMP3, CADM1, ECM1, FSTL1, RHOB, COL16A1, VCAN, GADD45A, SDC4, ADAM12, WNT5A, SLIT2, TGM2, QSOX1, IGFBP2, TNFRSF12A, VIM, GAS1, NOTCH2, FAP, TNC, JUN, PMP22, ENO2, PLOD1, NNMT, MCM7, BMP1, CCN1, VCAM1, MFAP5, FBN1, MEST, VEGFA, COL11A1, COL1A1, SERPINE2, EMP3, LRRC15, P3H1, FSTL3, SERPINH1, FBLN2, MYLK, CAPG, MATN2, NT5E, ABI3BP, COL5A2, MATN3, FBLN5, NTM, IGFBP4, IL6, SDC1, CALD1, SPARC, FOXC2, PLAUR, GJA1, EDIL3, TIMP1, SGCD, BGN, DCN, SFRP1, GADD45B, DAB2, IGFBP3, ECM2, THBS1, PPIB, MMP2, BDNF, PLOD2, DKK1, TGFBR3, PDGFRB, ANPEP, COMP, LUM, CDH6, ITGA5, GPC1, NID2, SLC6A8, POSTN, TGFBI, TGFB1, MAGEE1, CXCL8, DPYSL3, CRLF1, INHBA, COL5A1, CDH2, FZD8, GREM1, RGS4, FGF2, THY1, AREG, GEM, TFPI2, LOX, CXCL1, PMEPA1, MSX1, COL6A3, SGCB, VEGFC, COLGALT1, LAMA3, ID2, MMP3, FBN2, FERMT2, IL15, PCOLCE, SPOCK1, MMP14, SAT1, LOXL1, PLOD3, PVR, MXRA5, MGP, MMP1, CDH11, GLIPR1, COL3A1

Column: elife-57679-supp4.xls-Taqman_probes-Gene
Caption: ZNF24, ZNF263, or ZKSCAN8, and non-targeting control #2 were obtained from Dharmacon (Lafayette, CO) (**Supplementary file 4**)  Sequence-based reagents used for gene expression analysis, ChIP, and knockdown experiments
Genes (18): CXCL12, SMOX, GEM, CDKN1B, DLX2, RDH10, FOXQ1, APCDD1L, PER1, TOB1, EPHB2, RRAD, HAS2, ZMIZ1, DUSP4, CYP1B1, SMURF2, TFAP2C

Column: elife-57679-supp3.xls-HuRI_ZNF165_interactors-Gene_Name
Caption: which are likely transcriptional regulators based on the presence of known gene regulatory domains (**Supplementary file 3**)  Interactome data for ZNF165 and ZNF446 obtained from the CCSB Interactome Database
Genes (46): ZNF774, CYSRT1, ZNF837, KRTAP2-4, CCDC85B, UBE2I, SCAND1, MAB21L3, CARD10, MID2, RNPS1, ZNF572, KRTAP10-9, KRTAP10-7, DVL3, KRTAP10-8, ZSCAN22, GPATCH2L, PDLIM7, ZNF250, GOLGA6L9, KRTAP4-12, KRT40, ELOA2, EWSR1, NTAQ1, DVL2, KRTAP2-3, ZNF263, ZNF417, PPL, IL16, CCDC125, YJU2B, CEP70, EMD, HOMEZ, ZNF24, FAM124A, PLEKHF2, AHCYL1, KAT7, PICK1, ZNF668, ZNF446, TRIM41

Column: elife-57679-supp3.xls-HuRI_ZNF165_interactors-Ensembl_ID
Genes (45): ZNF446, EMD, TRIM41, ZNF774, CEP70, KRTAP4-12, ZNF668, DVL2, MAB21L3, ZNF263, KRT40, KRTAP10-9, ZNF837, GPATCH2L, CCDC125, AHCYL1, SCAND1, ZNF417, ZNF250, YJU2B, GOLGA6L9, PPL, ELOA2, ZSCAN22, IL16, KRTAP2-4, UBE2I, KAT7, KRTAP2-3, DVL3, PICK1, CYSRT1, CARD10, NTAQ1, PLEKHF2, MID2, CCDC85B, KRTAP10-8, ZNF24, PDLIM7, KRTAP10-7, RNPS1, FAM124A, ZNF572, EWSR1

Column: elife-57679-supp3.xls-HuRI_ZNF446_interactors-Gene_Name
Genes (54): ANKRD1, PGBD1, PIN1, ZNF18, MDFI, SCAND1, KRT31, ZNF397, LNX1, ZNF396, GOLGA6L9, ZNF232, EHMT2, COPS2, ZNF483, ZNF496, ZNF24, CYSRT1, KRT35, CCNK, ZSCAN9, ZSCAN18, ZKSCAN4, REL, ZSCAN29, ZSCAN30, ZSCAN22, ZSCAN21, KRT40, FRS3, ZSCAN12, KIFC3, KRT34, SUFU, SIVA1, KRTAP1-3, MAGOHB, DGCR6L, ZSCAN23, NBPF19, KRTAP1-1, TRIM27, KRTAP3-1, INCA1, ZNF165, LZTS2, EVI5, ZSCAN16, ZKSCAN7, ZSCAN32, ZNF263, UBE2I, FRMD8, TAX1BP1

Column: elife-57679-supp3.xls-HuRI_ZNF446_interactors-Ensembl_ID
Genes (55): UBE2I, KRTAP3-1, EVI5, CCNK, COPS2, KRT35, NOTCH2NLA, FRS3, TRIM27, ZSCAN32, ANKRD1, KRTAP1-1, ZSCAN9, ZNF24, ZSCAN18, SIVA1, FRMD8, ZNF165, ZNF496, REL, ZSCAN22, EHMT2, ZSCAN30, KRTAP1-3, ZSCAN12, ZSCAN16, ZSCAN21, DGCR6L, MAGOHB, NBPF19, ZNF397, LNX1, TAX1BP1, ZNF18, ZSCAN23, ZNF396, PIN1, ZNF263, KIFC3, ZNF232, ZKSCAN7, KRT31, KRT34, CYSRT1, MDFI, ZNF483, LZTS2, ZSCAN29, KRT40, GOLGA6L9, ZKSCAN4, INCA1, SUFU, PGBD1, SCAND1
